Paper: PMC7923692
Gene lists read by software from the paper's tables and supplementary files (Rummagene). Names were converted to human gene symbols, whatever the organism studied; row order is not kept.

Column: JCB_202004010_TableS2.xlsx-Table_S2-Table_S2_mTOR_signaling_and_mTORC1_2-associated_proteins_detected_in_the_meta-adhesome
Caption: BioID. (I) Diagrammatic representation of mTORC1 and lysosomal proteins identified in meta-adhesome datasets. See **Table S2**  lists mTOR signaling– and mTORC1/2-associated proteins detected in the meta-adhesome  Click here for additional data file
Genes (41): AKT2, ATR, CAB39, CCT2, CLIP1, DHX36, DNAJB1, EIF3F, EIF4B, EIF4E, FKBP1A, GRB10, GRB2, GSK3B, IKBKB, IRS1, LARS1, MAPK1, MLST8, MYO1C, PGK1, PIK3CA, PML, PPP1R7, PREX1, PRKAA1, RHEB, RHOA, RPAP3, RPL23, RPL23A, RPL26, RPS6, RRAGA, RUVBL1, SLC3A2, SMG1, STK38, TRRAP, TTI1, YWHAZ

Column: JCB_202004010_TableS2.xlsx-Table_S2-Unnamed_4
Genes (39): AKT2, ATR, CAB39, CCT2, CLIP1, DNAJB1, EIF4B, EIF4E, FKBP1A, GRB10, GRB2, GSK3B, IKBKB, IRS1, LARS1, MAPK1, MLST8, MYO1C, PGK1, PIK3CA, PML, PPP1R7, PREX1, PRKAA1, RHEB, RHOA, RPAP3, RPL23, RPL23A, RPL26, RPS6, RRAGA, RUVBL1, SLC3A2, SMG1, STK38, TRRAP, TTI1, YWHAZ

Column: JCB_202004010_TableS3.xlsx-Table_S3-Table_S3_Lysosome-associated_proteins_and_growth_factor_receptors_detected_in_the_meta-adhesome
Caption: representation of mTORC1 and lysosomal proteins identified in meta-adhesome datasets. See Table S2 and **Table S3**  lists lysosome-associated proteins and growth factor receptors detected in the meta-adhesome  Click here for additional data file
Genes (99): ACAN, AHNAK, AKR1B1, AKR1B10, ANK3, ANKFY1, ANPEP, ANXA1, ANXA11, ANXA2, ANXA6, AP1B1, AP1G1, AP1M1, AP1S1, AP1S2, AP2A1, AP2A2, AP2B1, AP2M1, AP2S1, AP3M1, ARL8A, ARL8B, ATP6V0D1, ATP6V1A, ATP6V1B2, ATP6V1C1, ATP6V1D, ATP6V1E1, ATP6V1H, CAPN2, CHMP2B, CLTA, CLTC, COL6A1, CSPG4, CTSK, DAB2, DNAJC13, EEF1A1, ENPEP, EPHA3, FLOT1, FLT1, GNA11, GNAI3, GNAQ, GNB1, GNB4, GOT1, HLA-DRB1, HSPA8, HSPG2, IFITM3, IGF2R, LAMP1, LAMTOR1, LRBA, LYN, MPZ, MYO5A, MYO6, NAPG, NSF, OSBPL1A, PDGFRB, PRDX6, PRELP, PTK7, RAB12, RAB5C, RAB7A, RHEB, RRAGA, S100A13, SNAP23, SNAPIN, SOD1, SQSTM1, SRC, TCIRG1, TIAL1, TINAGL1, TLR9, TRIP10, TXNDC5, UBA1, UBA52, USP5, UVRAG, VAMP8, VASN, VCAN, VPS16, VPS18, VPS35, VPS36, VPS4A

Column: JCB_202004010_TableS1.xlsx-Table_S1-Table_S1_RPTOR-proximal_proteins_identified_using_BioID2_and_label-free_mass_spectrometry
Caption: as downstream substrates (ULK1, 4EBP1, and RPS6K; Fig. 1 A; Fig. S1, A–E; and **Table S1**)  lists RPTOR-proximal proteins identified using BioID2 and label-free MS  Click here for additional data file
Genes (497): AAK1, AARSD1, ABCE1, ABI1, ABI2, ACSL1, ACSL3, AFDN, AFTPH, AHNAK2, AHSA1, AKT1S1, ANKHD1, ANKRD17, ANKRD52, AP1G1, AP2B1, AP3D1, AP4E1, AP4M1, APBB1, APC, ARAP3, ARFGAP2, ARFGAP3, ARFGEF3, ARHGAP21, ARHGAP23, ARHGAP29, ARHGEF18, ARHGEF2, ARHGEF7, ARPC1B, ARPC2, ARPC3, ARSB, ASAP1, ASCC1, ATXN2, ATXN2L, BAIAP2, BCAS3, BECN1, BICD2, BIN3, BIRC6, BRK1, BTF3, BTF3L4, C12orf57, C17orf75, C1orf116, C2CD5, CALD1, CAMK2G, CAMSAP1, CAMSAP2, CAMSAP3, CAPN1, CARD11, CCDC6, CCDC85C, CCSER2, CDC20, CDV3, CEP170, CEP192, CEP43, CEP85, CEP97, CGN, CHMP4B, CHORDC1, CIAPIN1, CISD3, CLINT1, CLPX, CNOT10, CNOT11, CNOT3, CNOT6, CNOT7, CNOT9, CNP, COPE, COQ8B, CRYBG3, CSNK1A1, CSNK2A3, CSNK2B, CTTNBP2NL, CUL7, CUL9, CYLD, DBNL, DCAF1, DCP1A, DCP1B, DCUN1D4, DDHD1, DENND4A, DEPTOR, DERL1, DHX29, DIAPH1, DIS3L, DLGAP5, DNAJA3, DNAJB1, DNAJB5, DNM1, DNM1L, DNM2, DNMBP, DOCK7, DVL1, DVL2, DVL3, DYNLL1, ECD, EDC3, EDC4, EEF2K, EIF3F, EIF3J, EIF3M, EIF4E, EIF4E2, EIF4EBP1, EIF4EBP2, EIF4ENIF1, EIF4G3, EIF4H, EIPR1, ELOVL1, ELP4, ELP5, ELP6, EML4, ENAH, ENTR1, EPB41L3, EPS15, ERBIN, ESYT1, ETV6, EXOSC1, EXOSC4, EZHIP, FAM114A1, FAM114A2, FAM91A1, FBXW8, FDFT1, FDXR, FHOD1, FIBP, FKBP15, FKBP8, FTSJ1, GART, GEMIN5, GIGYF2, GIT1, GIT2, GLUD1, GNPDA1, GPBP1L1, GPHN, GPKOW, GPN1, GPN2, GPRASP2, GRB10, GSPT1, HACL2, HAT1, HAUS3, HAUS4, HAUS5, HAX1, HDLBP, HEATR5B, HELZ, HERC1, HEXIM1, HGS, HIVEP2, HOOK3, HS1BP3, HSD17B12, HSDL1, HSPB8, HSPE1, HSPE1-MOB4, HUWE1, IARS2, IDH2, IFT74, IGBP1, ILK, INPP5F, INPPL1, IQGAP1, IRAK1, IRS1, IST1, JPT1, KANK2, KIAA1671, KIF5B, KLC1, LAMTOR3, LAMTOR5, LGALS3BP, LIMA1, LIMD1, LIMS1, LLGL1, LPIN1, LPIN2, LPP, LRCH3, LRRC59, LRRC7, LSM1, LSM12, LTN1, LZTFL1, MACF1, MAP3K7, MAP4K2, MAP4K4, MAP7D1, MAPKAP1, MARK3, MCRIP1, MELK, MISP, MLF2, MLH1, MLST8, MOB4, MOGS, MON2, MSH6, MTOR, MYCBP, MYL1, MYO18A, MYO9A, N4BP2, NAP1L4, NAPG, NAV1, NCAPG, NCKAP1, NCOR1, NDE1, NDUFA9, NDUFS3, NEDD1, NEK9, NES, NFATC1, NFATC4, NFKB1, NFKB2, NFKBIE, NHSL2, NSF, NSFL1C, NSUN2, NUDC, NUMB, NUP160, NUP62, NUP88, NYAP2, OSBPL10, P4HA2, PALM2AKAP2, PARD3, PARVA, PATL1, PDAP1, PDZD11, PEAK1, PELO, PFDN2, PFKL, PFKM, PFKP, PHACTR4, PHAF1, PHLDB1, PICALM, PIK3C3, PIK3CA, PIK3CB, PIK3CD, PIK3R2, PIK3R3, PIK3R4, PJA1, PLEKHG3, PLIN3, PMS2, POLR2C, POLR2E, POLR2J, POLR2L, PPFIBP1, PPOX, PPP1R13L, PPP2CA, PPP2R2A, PPP2R3A, PPP3CA, PPP6C, PPP6R1, PPP6R2, PRKAA1, PRKAB2, PRKACA, PRKAG1, PRKAR2A, PRKCI, PRRC1, PSMA2, PSMB2, PSMB5, PSMD9, PTPMT1, PTPN14, PTPN23, PUM2, PXN, PYCR1, RAB3GAP1, RAB3GAP2, RAB8A, RANBP2, RANGAP1, RAPGEF6, RASAL2, RBM4B, RBSN, RBX1, RC3H1, RELA, REPS1, RGS12, RICTOR, RNF213, RNGTT, RNMT, RPAP1, RPAP3, RPL37, RPL38, RPL39, RPS21, RPS28, RPS29, RPS6KB1, RPTOR, RRAGA, RRAGC, RRAGD, RSU1, RTN4, S100A16, SAMD4A, SAV1, SCFD1, SCRIB, SDF2, SEC13, SEC16A, SEC22B, SEC23A, SEC23IP, SEC24B, SEC31A, SEC61B, SEH1L, SEPTIN10, SEPTIN11, SEPTIN7, SEPTIN8, SH3GL1, SH3KBP1, SH3PXD2B, SKA1, SKA3, SLC27A1, SLFN5, SLK, SMG7, SMG8, SNAP29, SNAPIN, SNX1, SNX5, SNX6, SNX8, SNX9, SPAG9, SRGAP3, SRP68, STAM2, STAT1, STMN2, STRIP1, STRN, STRN3, STRN4, SUMO1, SYNE2, SYNJ1, SYNJ2, TAB2, TAMM41, TANC1, TANC2, TARS2, TBC1D1, TBC1D4, TBC1D5, TBCD, TBK1, TBKBP1, TCF25, TIMM50, TJP1, TLN1, TMED7, TMEM109, TNS1, TNS3, TP53BP2, TPD52, TPD52L2, TRAPPC5, TRIO, TSC1, TSC2, TSG101, TTF2, TTI1, TTI2, TUBB3, TUBGCP2, TUBGCP3, TXNL1, UBE2I, UBE2O, UBR4, ULK1, UNK, USP54, USP9X, UVRAG, VAC14, VAPB, VASP, VCPIP1, VPS13C, VPS13D, VPS16, VPS26A, VPS29, VPS33A, VPS33B, VPS45, VPS4A, VPS50, VPS51, VPS52, VPS53, WASF2, WASHC1, WASHC2A, WASHC2C, WASHC3, WASHC4, WASHC5, WDCP, WDR11, WDR7, WIPI2, WNK1, XRN1, ZC2HC1A, ZNFX1, ZSWIM8
